Paper: PMC11904394
Gene lists read by software from the paper's tables and supplementary files (Rummagene). Names were converted to human gene symbols, whatever the organism studied; row order is not kept.

Column: MABI-25-2400320-s001.docx-0-Gene
Genes (8): LPL SLC2A4 ADIPOQ FABP4 LEP IRS1 PLIN1 CFD
